Paper: PMC8486127
Gene lists read by software from the paper's tables and supplementary files (Rummagene). Names were converted to human gene symbols, whatever the organism studied; row order is not kept.

Column: pntd.0009732.s001.docx-0-Antibody
Caption: CD4-PerCP-eF710, IFN-γ-BV-421, IL-2-FITC, IL-4/-5/-13-PE, IL-10-APC and TNF-α-PE-Cy7 antibodies (for dilutions and antibody details see **S1 Table**)  Flow cytometry antibody panel.(DOCX)  Click here for additional data file
Genes (6): CD4, IL10, IL13, IL5, IL2, IL4
